Paper: PMC11135151 (part 3 of 4)
Gene lists read by software from the paper's tables and supplementary files (Rummagene). Names were converted to human gene symbols, whatever the organism studied; row order is not kept.

Column: BTM2-9-e10519-s007.xlsx-U937_BEAS-2B_Vs_U937_Media-Gene_ID
Genes (2441): AARS1, ABCA2, ABCA7, ABCB7, ABCC10, ABCC4, ABHD10, ABHD11, ABHD13, ABHD17A, ABHD4, ABHD6, ABI1, ABLIM1, ACAA2, ACADSB, ACAP3, ACAT1, ACBD5, ACBD6, ACO1, ACSF2, ACSL1, ACSS1, ACTA2, ACVR1B, ACVR2B, ADA, ADAM8, ADAT1, ADCK5, ADCY4, ADGRA3, ADGRE2, ADGRL1, ADH5, ADIPOR1, ADISSP, ADNP, ADRB2, AEN, AFF2, AFG1L, AGAP6, AGBL5, AGER, AGTPBP1, AHCY, AHDC1, AHSA1, AIDA, AIF1, AIP, AKAP17A, AKAP8, AKR7A2, AKT3, ALDH6A1, ALDOA, ALDOC, ALG10B, ALG13, ALG2, ALKBH1, ALKBH5, ALKBH7, ALOX5AP, AMDHD2, ANAPC2, ANK2, ANKDD1A, ANKHD1, ANKMY1, ANKRD10, ANKRD13D, ANKRD16, ANKRD27, ANKRD28, ANKRD30BL, ANKRD36, ANKRD36B, ANKRD36C, ANLN, ANO10, ANO6, ANO8, ANO9, ANP32B, ANXA1, ANXA11, AOAH, AP1G2, AP1S1, AP2B1, AP3B1, AP3M2, AP4E1, AP5B1, AP5S1, APAF1, APBB1IP, APLP2, APMAP, APP, APPBP2, APPL1, ARCN1, ARF1, ARF5, ARFGAP1, ARFGAP2, ARFGEF1, ARGLU1, ARHGAP15, ARHGAP35, ARHGAP9, ARHGDIB, ARHGEF11, ARHGEF19, ARHGEF3, ARHGEF7, ARID4B, ARIH1, ARL14EP, ARL17A, ARL6IP1, ARL6IP5, ARMC10, ARMC5, ARMCX5, ARNT, ARPC3, ARSK, ASAH1, ASB1, ASB6, ASB8, ASCC1, ASS1, ASTE1, ATAD1, ATAD3B, ATF2, ATF3, ATF7, ATG16L2, ATG2B, ATG4B, ATG4C, ATL3, ATOSA, ATP2C1, ATP5F1A, ATP5F1B, ATP5F1D, ATP5F1E, ATP5MC2, ATP5MG, ATP5MJ, ATP5PB, ATP5PD, ATP5PF, ATP5PO, ATP6AP1, ATP6AP2, ATP6V1B2, ATP6V1D, ATP6V1E1, ATP6V1F, ATP8B2, ATP9A, ATRAID, ATRN, ATXN10, ATXN1L, ATXN2, AURKA, AURKB, AXIN1, B2M, B3GALT6, B3GNT2, BACH1, BAG4, BAHCC1, BANP, BARX1, BATF, BAZ1B, BBC3, BCL10, BCL9L, BCLAF1, BCOR, BCORL1, BEND6, BET1, BHLHE40, BHLHE41, BICDL1, BIRC2, BIRC5, BLOC1S5, BLVRB, BMF, BOD1, BORCS6, BORCS8, BRAF, BRD3, BRD9, BRK1, BRME1, BRPF1, BRWD3, BSG, BST2, BTBD10, BTBD19, BTBD2, BTD, BTF3, BTG1, BTK, BUB1, BYSL, C11orf68, C12orf43, C12orf57, C12orf75, C18orf54, C19orf38, C19orf53, C1QTNF6, C1orf21, C20orf204, C22orf39, C2orf42, C2orf72, C2orf92, C5AR1, C6orf47, C9orf40, C9orf85, CA11, CAB39L, CACNA2D4, CACNB2, CACNB3, CALCOCO2, CAMKK1, CAMLG, CANX, CAPG, CAPN10, CAPRIN2, CARD9, CASP3, CASP8, CAT, CATSPER2, CBLB, CBX8, CCDC117, CCDC136, CCDC14, CCDC144A, CCDC150, CCDC167, CCDC174, CCDC188, CCDC22, CCDC28A, CCDC57, CCDC6, CCDC71, CCDC77, CCDC78, CCDC88B, CCDC9B, CCL2, CCL5, CCNA2, CCNB1IP1, CCNB2, CCND3, CCNG1, CCNG2, CCNI, CCNJ, CCSAP, CCT4, CD320, CD36, CD37, CD4, CD44, CD58, CD69, CD74, CD79A, CD99, CDADC1, CDC26, CDC42EP3, CDC5L, CDCA2, CDCA4, CDCA5, CDIPT, CDK1, CDK10, CDK11A, CDK19, CDK20, CDK2AP2, CDK7, CDK8, CDKN1B, CDT1, CEACAM19, CELSR3, CENATAC, CENPA, CENPT, CEP120, CEP19, CEP43, CEP57, CEP63, CEP83, CEPT1, CERCAM, CES1, CFAP36, CFAP44, CFD, CFDP1, CFP, CGAS, CHAC1, CHAF1A, CHCHD10, CHCHD2, CHCHD3, CHKA, CHMP2A, CHMP4B, CHMP5, CHMP6, CHORDC1, CHP1, CHST12, CHSY1, CHTF18, CHTF8, CIAO2A, CIAO2B, CIPC, CIRBP, CIRSR, CIZ1, CKS1B, CKS2, CLASP2, CLASRP, CLCF1, CLCN3, CLDN12, CLEC12B, CLEC1B, CLEC2D, CLIC2, CLINT1, CLIP2, CLK1, CLK4, CLMN, CLN3, CLNS1A, CLSPN, CLSTN3, CLTA, CLU, CLYBL, CMSS1, CNEP1R1, CNIH1, CNNM2, CNOT1, CNOT10, CNOT12, CNOT4, CNOT6, CNOT6L, CNPY3, CNTNAP1, CNTNAP4, CNTROB, COA3, COA8, COG2, COL9A2, COMMD10, COMMD6, COMMD7, COPB1, COPB2, COPG2, COPS4, COPS5, COPZ1, COQ5, COTL1, COX15, COX4I1, COX5B, COX6B1, COX7A2, COX7A2L, COX7C, COX8A, CPAMD8, CPAP, CPNE2, CPNE3, CPNE5, CPNE7, CPOX, CPQ, CPS1, CPT2, CPVL, CRACR2B, CREB1, CREBL2, CREBRF, CRIPT, CRNKL1, CRTAP, CRYL1, CSDE1, CSF2RB, CSNK1G1, CSNK2A2, CST3, CST7, CSTA, CSTB, CSTF2T, CTC1, CTDNEP1, CTDSP2, CTNNBL1, CTPS1, CTPS2, CTSB, CTSG, CTSH, CTSZ, CTXND1, CUEDC2, CUL4B, CUTA, CUX1, CWC27, CWF19L2, CXCL8, CXorf65, CYBB, CYBC1, CYBRD1, CYP27B1, CYP2S1, CYP4V2, CYP51A1, CYTH2, CYTH3, CYTH4, CYTIP, D2HGDH, DAD1, DAG1, DARS1, DBF4B, DBNL, DBP, DBT, DCAF16, DCAF7, DCAKD, DCP2, DCTN2, DDIT4, DDOST, DDX11, DDX21, DDX28, DDX39B, DDX3X, DDX42, DDX5, DDX50, DDX51, DECR1, DEDD2, DEF6, DENND3, DENND4B, DGCR8, DGKE, DGKG, DGKH, DGKQ, DHRS7, DHRSX, DHX33, DIAPH2, DIDO1, DIP2A, DISC1, DISP1, DLG1, DLG4, DLGAP4, DLK1, DLX1, DMAC1, DMAC2, DMAP1, DMTF1, DMXL2, DNAH1, DNAJA1, DNAJA3, DNAJB1, DNAJB9, DNAJC1, DNAJC11, DNAJC3, DNASE2, DNM1, DNMBP, DNPH1, DPF2, DPH2, DPH5, DPH7, DPM3, DPP8, DPY30, DPYSL2, DRAM2, DRG1, DSTN, DTNB, DTX2, DUS3L, DUSP10, DUSP16, DUSP2, DUSP3, DUSP4, DUSP5, DUSP6, DVL2, DYM, DYNC1I2, DYNLRB1, DZIP1L, E2F1, E2F2, E4F1, EAF2, EBLN2, EBP, EBPL, ECH1, ECHDC2, ECSIT, EDEM1, EDRF1, EEF1A1, EEF1B2, EEF2, EEF2KMT, EEIG1, EFCAB7, EFL1, EGR1, EGR3, EHMT2, EIF1, EIF1B, EIF2A, EIF2AK3, EIF2B2, EIF2D, EIF2S3, EIF3A, EIF3D, EIF3E, EIF3F, EIF3H, EIF3I, EIF3K, EIF3L, EIF4A1, EIF4A2, EIF4B, EIF4EBP1, EIF4G1, ELFN2, ELK4, ELMO1, ELOB, ELOVL5, ELP4, EME2, EML6, EMP3, ENGASE, ENO3, ENOSF1, ENTPD4, ENTR1, EOGT, EP400, EPB41, EPG5, EPM2AIP1, EPOR, EPS15, EPS15L1, ERCC1, ERG28, ERGIC1, ERGIC3, ERICH1, ERMARD, ERMP1, ERN1, ERP29, ERP44, ERVK3-1, ERVW-1, ESCO1, ESD, ESPL1, ETFA, ETHE1, ETNK1, ETV5, EVI2A, EWSR1, EXOC4, EXOSC4, EXOSC6, EXT2, EYA3, F11R, F13A1, F2RL3, F3, FAAP100, FAF1, FAM110A, FAM120C, FAM124A, FAM135B, FAM162A, FAM193A, FAM220A, FAM227A, FAM229A, FAM3A, FAM53B, FAM86B1, FAN1, FANCA, FANCD2, FAP, FASTKD1, FASTKD3, FAU, FBL, FBLIM1, FBXL4, FBXL6, FBXO10, FBXO34, FBXO38, FBXO41, FBXO5, FBXO8, FBXO9, FCAR, FCGRT, FCHSD1, FCHSD2, FDFT1, FGFRL1, FHIP2B, FIG4, FIGNL1, FKBP11, FKBP8, FKBPL, FLI1, FLOT1, FLRT1, FNBP4, FNDC3A, FNIP2, FNTA, FOS, FOSB, FOSL1, FOSL2, FOXK2, FOXN2, FOXO3, FOXO4, FPR2, FRAT2, FRRS1, FSD1L, FTL, FUCA1, FUS, FUT4, FUT8, FXR1, FXYD5, G2E3, GAB2, GAB3, GABARAPL2, GABBR1, GAL3ST4, GALK2, GALNT2, GALNT3, GALNT7, GANAB, GAPDH, GAS6, GATAD2B, GBE1, GCC1, GDI2, GEMIN2, GEN1, GFI1, GGA1, GGCT, GGNBP2, GID4, GIGYF1, GIMAP2, GINS4, GIPR, GK5, GKAP1, GLB1, GLE1, GLG1, GLI4, GLRX, GLUL, GM2A, GMEB1, GMFG, GMIP, GMNN, GMPR2, GNA13, GNAI2, GNAS, GNL2, GNPDA1, GNPTAB, GNS, GOLGA4, GOLGA6L7, GOLGA6L9, GOLGA7, GOLGA8B, GOLGA8J, GOLGA8K, GOLGA8M, GOLGA8N, GOLGA8O, GOLGA8S, GOLGB1, GOLPH3L, GP1BA, GPBP1, GPC2, GPCPD1, GPHN, GPNMB, GPR107, GPR132, GPR135, GPR156, GPR183, GPR75, GPR84, GPRASP3, GPX1, GPX4, GRAMD4, GRHL1, GRIN2C, GRIPAP1, GRN, GSDMD, GSTO1, GTF2E2, GTF2F1, GTF2F2, GTF2H2C, GTF2H5, GTF2IRD2, GTF3C4, GUSB, H1-2, H1-4, H1-5, H2AC11, H2AC13, H2AC6, H2AX, H2BC11, H2BC12, H2BC13, H2BC17, H2BC21, H2BC4, H2BC5, H3-3A, H4C2, H4C3, H4C5, HADH, HADHA, HADHB, HAUS4, HAUS5, HAUS7, HBEGF, HBP1, HCFC1, HCFC2, HCK, HDAC2, HDAC5, HDAC8, HDLBP, HEBP1, HELB, HEMK1, HEMK2, HERPUD1, HEXA, HEXD, HGS, HHAT, HHEX, HIBADH, HIGD2A, HINFP, HINT1, HINT3, HIPK1, HIRIP3, HK3, HLA-A, HLA-B, HLA-C, HLA-E, HLX, HMG20A, HMGA1, HMGCL, HMGCR, HMOX1, HNRNPC, HNRNPDL, HOXA11, HOXA13, HOXC6, HP1BP3, HPF1, HSD17B11, HSDL1, HSF4, HSH2D, HSP90AB1, HSP90B1, HSPA12B, HSPA1A, HSPA1B, HSPA5, HSPA8, HSPB1, HSPH1, HTR2B, HTRA4, HUS1, IARS1, IBA57, ID2, IDH2, IER2, IFIH1, IFIT1, IFITM2, IFNGR2, IFT46, IFT52, IGBP1, IGFBP2, IGIP, IGLL1, IK, IL10RA, IL11RA, IL13RA1, IL16, IL17RA, IL18, IL27RA, IL2RG, IL3RA, IL6R, ILRUN, IMMT, IMPDH2, INAVA, ING1, ING4, INKA2, INPP5E, INTS10, INTS13, INTS6, INTS6L, IPO5, IPO7, IQGAP3, IRAK2, IRF2, ISCA2, ISG20L2, ISYNA1, ITGA7, ITGAX, ITGB2, ITM2B, ITM2C, ITPKB, ITPKC, ITPR3, ITPRIP, JADE3, JAG1, JAG2, JAK2, JAZF1, JMJD4, JMJD6, JMJD7-PLA2G4B, JMY, JTB, JUN, JUNB, JUND, KANK2, KARS1, KAT14, KAT2A, KAT7, KATNBL1, KAZALD1, KBTBD11, KBTBD7, KCMF1, KCNAB3, KCNE3, KCNMB3, KCNN2, KCNQ1, KCP, KCTD2, KCTD21, KCTD7, KCTD9, KDELR1, KDELR2, KDM1B, KDM3A, KDM5B, KDM7A, KEAP1, KIAA1614, KIF18A, KIF20A, KIF4A, KIFAP3, KIFBP, KIFC2, KIFC3, KLF10, KLHDC10, KLHL12, KLHL17, KLHL18, KLHL24, KLHL7, KLKB1, KMT5B, KNTC1, KPNB1, KRABD3, KRCC1, KRI1, KRTCAP2, KTN1, L3HYPDH, LACC1, LAGE3, LAIR1, LAMTOR4, LAPTM4A, LAPTM5, LASP1NB, LAT, LAT2, LATS1, LCLAT1, LCMT2, LDAF1, LDAH, LDHB, LDLR, LEMD2, LEO1, LEPR, LEPROT, LETMD1, LHPP, LIAS, LIG4, LIPA, LITAF, LIX1L, LMAN1, LMAN2, LMAN2L, LMBRD1, LNPK, LNX2, LONP2, LPCAT4, LRCH4, LRIF1, LRMDA, LRP10, LRP8, LRPAP1, LRPPRC, LRRC14, LRRC28, LRRC45, LRRC56, LRRFIP2, LSM2, LSM3, LSM7, LTA4H, LTAP1, LTB4R, LTB4R2, LTO1, LTV1, LURAP1L, LUZP1, LY6E, LY6G5B, LYSMD3, LYSMD4, MAF1, MAFF, MAFK, MAGED2, MAK16, MAN2A1, MAN2B1, MAN2C1, MANBA, MAP10, MAP2K2, MAP2K5, MAP3K1, MAP3K4, MAP3K6, MAPK12, MAPK14, MARCHF1, MARF1, MARK4, MARS2, MAS1, MASP2, MAST1, MAT2A, MAT2B, MAZ, MBNL2, MCCC1, MCM8, MCTS1, MCU, MDH1, MEA1, MEAF6, MED14, MED15, MED21, MED22, MED23, MED28, MED8, MEF2D, METAP1, METTL1, METTL15, METTL22, METTL9, MEX3B, MEX3C, MFAP1, MFF, MFSD2A, MFSD8, MGAT4A, MGME1, MGST2, MGST3, MICA, MICAL1, MICALL2, MICB, MIDEAS, MIMS2, MINDY3, MIPOL1, MKRN1, MKRN2, MLC1, MLEC, MLLT3, MLLT6, MMP14, MMP2, MMS19, MMS22L, MMUT, MNAT1, MND1, MNMIP1, MNT, MOAP1, MOB3A, MOCS3, MORC3, MORF4L1, MPC2, MPO, MPV17L, MPV17L2, MRNIP, MROH1, MRPL10, MRPL11, MRPL15, MRPL18, MRPL37, MRPL43, MRPL45, MRPL9, MRPS14, MRPS17, MRPS18B, MRPS22, MRPS27, MRPS35, MRPS5, MRPS9, MS4A14, MS4A7, MSH3, MSI2, MSL2, MSL3, MSMO1, MSRB2, MSRB3, MSTO1, MT1F, MT1G, MT2A, MTA3, MTCH1, MTFR1, MTG1, MTHFD1L, MTIF2, MTIF3, MTMR6, MUC19, MVK, MXI1, MYB, MYBBP1A, MYC, MYH7B, MYL5, MYL6B, MYNN, MYO19, MYO7B, MYO9B, MYSM1, MZF1, N4BP2L2, NAA38, NABP1, NACA, NADSYN1, NAGLU, NAP1L1, NARS2, NBAS, NBEAL2, NBPF11, NBPF12, NBPF15, NBR1, NCAPD2, NCDN, NCF4, NCK2, NCOA5, NCOA6, NCOR2, NDC80, NDE1, NDFIP1, NDOR1, NDRG3, NDUFA1, NDUFA12, NDUFAB1, NDUFAF2, NDUFAF3, NDUFB11, NDUFB4, NDUFB5, NDUFB7, NDUFS4, NDUFS5, NDUFV2, NEIL1, NEIL3, NEK2, NEK3, NEK7, NELFA, NENF, NEU1, NEURL1B, NFATC2IP, NFE2L2, NFIL3, NFKBIA, NFKBID, NFKBIL1, NFRKB, NFS1, NFU1, NGLY1, NIBAN3, NIP7, NIPAL3, NIPSNAP2, NISCH, NKAP, NKG7, NKTR, NLK, NLRC5, NLRP3, NME7, NMI, NNT, NOA1, NOB1, NOC3L, NOL6, NOM1, NOP2, NOP53, NOP56, NOSIP, NOXA1, NPC2, NPIPA5, NPIPB15, NPIPB4, NPIPB5, NPM1, NR1H2, NR2C1, NR3C1, NRBP1, NRBP2, NRP2, NSA2, NSMCE1, NSMCE2, NSMF, NSUN2, NT5DC3, NTAN1, NTNG2, NUB1, NUCB1, NUCB2, NUDCD3, NUDT9, NUP107, NUP43, NUPR1, NXF1, NXN, OFD1, OGFOD2, OLA1, OPHN1, OPLAH, OPN3, OPTN, ORC1, ORC2, OS9, OSBP, OSBPL7, OSER1, OSGEPL1, OST4, OSTC, OSTF1, OTUD1, OXA1L, P2RX1, P4HA1, P4HB, PABPC1, PABPC4, PAIP1, PAIP2, PAK1, PAM, PAM16, PAN2, PANK1, PAPLN, PAQR6, PARK7, PARP12, PARP16, PASK, PATL1, PATL2, PAXBP1, PBX3, PBXIP1, PCBD1, PCBP2, PCCA, PCCB, PCED1A, PCGF1, PCGF3, PCM1, PCMTD1, PCNT, PCSK7, PCYOX1, PDCD4, PDCD7, PDE12, PDE4D, PDE4DIP, PDIA6, PDK1, PDXDC1, PDZD11, PDZD8, PEF1, PER2, PEX11B, PEX12, PEX13, PEX6, PFAS, PFDN5, PGBD4, PGF, PGGHG, PHAF1, PHB2, PHF20, PHF21A, PHF3, PHF7, PHGDH, PHKG2, PHLPP1, PHLPP2, PIAS1, PIBF1, PIDD1, PIGC, PIGK, PIGL, PIGT, PIGU, PIGW, PIK3CG, PIK3IP1, PIK3R1, PIM1, PIP4P2, PIP5K1B, PIR, PITPNC1, PKD1, PKD2, PKDREJ, PKN1, PKP4, PLA2G15, PLA2G4A, PLAC8, PLAUR, PLCB2, PLCG1, PLD1, PLD3, PLD6, PLEK, PLEKHB2, PLEKHF2, PLEKHG2, PLIN2, PLIN3, PLIN4, PLK3, PLOD1, PLOD3, PLP2, PLPBP, PLXNA1, PLXNB1, PM20D2, PMAIP1, PML, PMM1, PMM2, PNISR, PNO1, PNPLA7, PNPLA8, PNPT1, PNRC1, POC1A, POC5, POGLUT1, POLD3, POLDIP3, POLE, POLE2, POLK, POLR1A, POLR1D, POLR1E, POLR1H, POLR2G, POLR2J, POLR3GL, POLR3H, POP1, POT1, POU2F1, PPA1, PPARG, PPARGC1B, PPCDC, PPDPF, PPIA, PPIB, PPID, PPIH, PPIL2, PPIL4, PPM1D, PPP1CC, PPP1R15A, PPP1R18, PPP1R3B, PPP1R9B, PPP2R2A, PPP2R3B, PPP2R5A, PPP2R5C, PPP2R5D, PPP3R1, PPP4R3B, PPP6R3, PPRC1, PPT1, PPWD1, PQBP1, PRCP, PRDM8, PRDX5, PRDX6, PREPL, PRIM2, PRKCSH, PRKD3, PRKRA, PRMT2, PRMT6, PRMT7, PROCR, PROS1, PRPF38B, PRPF6, PRR22, PRRC2C, PRSS27, PRSS53, PRSS57, PRTN3, PRX, PSAP, PSD4, PSEN1, PSMB5, PSMB8, PSMB9, PSMC6, PSMD10, PSMD4, PSME1, PSMF1, PSMG2, PSMG4, PSRC1, PSTPIP2, PTBP2, PTDSS1, PTK2B, PTPDC1, PTPN2, PTPN7, PTPRA, PTPRE, PTTG1, PTTG1IP, PURA, PUS1, PUS7, PUS7L, PWWP2B, PWWP3A, PYCARD, PYCR3, PYGO2, PYROXD1, QARS1, QPRT, QRSL1, QSER1, QSOX2, QTRT1, QTRT2, R3HDM1, RAB11A, RAB11FIP5, RAB13, RAB17, RAB23, RAB33B, RAB3D, RAB3GAP1, RAB44, RAB4A, RAB5B, RAB6A, RABEP1, RABEPK, RABGAP1, RABL2A, RABL2B, RACGAP1, RACK1, RALA, RALB, RALBP1, RALGDS, RAP1A, RAP1GDS1, RAP2A, RAPGEF3, RAPGEFL1, RARG, RASSF3, RASSF5, RBBP5, RBBP6, RBL1, RBM12, RBM22, RBM3, RBM33, RBM39, RBM5, RBM6, RBM7, RBMX2, RCBTB1, RCC1, RCSD1, RDX, RECQL4, RELCH, RELT, REST, RETN, RETREG2, RETREG3, RFC1, RFFL, RFTN1, RFX1, RFX3, RFX7, RFX8, RGS10, RGS16, RGS2, RHOA, RHOT1, RHOT2, RHPN1, RIC8B, RIMKLB, RIMOC1, RIN3, RIOX1, RIPK3, RIT1, RNASEH2A, RNF10, RNF103, RNF111, RNF113A, RNF114, RNF122, RNF126, RNF130, RNF144A, RNF167, RNF181, RNF19B, RNF20, RNF213, RNF34, RNF38, RNPC3, RNPEPL1, ROMO1, RORB, RP9, RPA2, RPE, RPF2, RPGR, RPL10, RPL10A, RPL11, RPL12, RPL13, RPL13A, RPL14, RPL15, RPL18, RPL18A, RPL19, RPL21, RPL22, RPL23, RPL23A, RPL24, RPL26, RPL27, RPL27A, RPL28, RPL29, RPL3, RPL30, RPL31, RPL32, RPL34, RPL35, RPL35A, RPL36, RPL36A, RPL37, RPL37A, RPL38, RPL39, RPL4, RPL41, RPL5, RPL6, RPL7, RPL7A, RPL8, RPL9, RPLP0, RPLP1, RPLP2, RPN1, RPN2, RPS10, RPS11, RPS12, RPS13, RPS14, RPS15, RPS15A, RPS16, RPS17, RPS18, RPS19, RPS19BP1, RPS2, RPS20, RPS21, RPS23, RPS24, RPS25, RPS26, RPS27, RPS27A, RPS28, RPS29, RPS3, RPS3A, RPS4X, RPS5, RPS6, RPS7, RPS8, RPS9, RPSA, RPUSD3, RPUSD4, RRAGD, RRAS, RRP1, RRP15, RRP7A, RRS1, RSBN1, RSKR, RSL1D1, RSRC2, RSRP1, RTCA, RTF2, RTL10, RTL6, RTN3, RTRAF, RUFY1, RUNX1, S100A10, S100A6, S100PBP, SACK1D, SACS, SAFB, SAMTOR, SAP18, SAP30L, SAPCD1, SARAF, SARS1, SAT1, SCAMP1, SCAPER, SCCPDH, SCD, SCD5, SCLT1, SCMH1, SCP2, SCPEP1, SCRIB, SCUBE3, SCYL2, SDCCAG8, SDE2, SDF2, SDHA, SEC11A, SEC13, SEC23A, SEC24A, SEC24D, SEC31A, SEC61A2, SELENOI, SELPLG, SEM1, SEMA4C, SERF2, SERHL2, SERINC3, SERINC5, SERP1, SERPINA1, SERPINB2, SERTAD3, SESN1, SESN2, SETD1A, SETD2, SEZ6L2, SFI1, SFMBT2, SFPQ, SFXN2, SGF29, SGK1, SGSM2, SH2B2, SH2B3, SH3BGRL, SH3BP2, SH3GLB1, SH3KBP1, SH3PXD2A, SH3RF3, SH3TC1, SHCBP1, SHFL, SHISA5, SIK2, SIMC1, SIRT2, SIRT7, SKIC2, SKIL, SLA, SLC16A5, SLC16A6, SLC17A5, SLC17A9, SLC19A1, SLC1A3, SLC22A4, SLC23A2, SLC25A12, SLC25A16, SLC25A23, SLC25A26, SLC25A28, SLC25A29, SLC25A3, SLC25A30, SLC25A32, SLC25A35, SLC25A38, SLC25A5, SLC25A6, SLC29A2, SLC2A1, SLC2A3, SLC35E1, SLC35E3, SLC37A1, SLC37A2, SLC39A11, SLC39A9, SLC40A1, SLC44A1, SLC49A3, SLC5A6, SLC6A6, SLC7A11, SLC7A5, SLC7A6, SLC9A3, SLC9A8, SLCO4A1, SLF2, SLPI, SLX4IP, SMAD2, SMAD3, SMAD4, SMAP1, SMARCAL1, SMARCD2, SMDT1, SMG5, SMG9, SMIM14, SMIM20, SMIM26, SMIM3, SMNDC1, SMS, SMYD3, SNAPC3, SNAPC4, SND1, SNRK, SNRNP48, SNRNP70, SNRPD2, SNU13, SNW1, SNX16, SNX2, SNX21, SNX27, SNX3, SNX5, SNX6, SOCS4, SOCS5, SOCS7, SOD1, SON, SORCS2, SORD, SOS2, SOWAHD, SP100, SPART, SPATA12, SPATA31H1, SPATC1, SPATS2, SPCS2, SPDYE16, SPDYE3, SPG21, SPMIP1, SPNS1, SPOP, SPRED2, SPRY2, SPRY4, SPRYD4, SQLE, SRD5A1, SREBF1, SREBF2, SRF, SRI, SRP14, SRPK2, SRPK3, SRRM1, SRRM2, SRSF2, SRSF4, SRSF5, SRSF6, SRSF7, SSH2, SSH3, SSR2, SSR3, SSR4, ST13, ST6GAL1, STAG3, STAR, STARD10, STAT5A, STAT6, STAU1, STK24, STK3, STK36, STK39, STMN1, STN1, STOX2, STRADA, STRIP2, STT3A, STX10, STX2, STX8, STXBP2, STYXL1, SUCLA2, SUCLG1, SUCLG2, SUDS3, SUFU, SUGT1, SUMF2, SUMO2, SUN1, SUPT3H, SYCP2, SYF2, SYNGAP1, SYTL1, SZT2, TACC1, TADA2B, TAF12, TAF1A, TAF1C, TAF1D, TAF5, TAGLN, TAOK3, TAP1, TARBP1, TASL, TASOR2, TBC1D1, TBC1D15, TBC1D2B, TBC1D5, TBCA, TBL1XR1, TBL2, TCAIM, TCF12, TCIRG1, TCP10L, TDG, TDRD9, TECR, TENT4B, TENT5C, TEP1, TERF2IP, TESK1, TESMIN, TEX264, TFE3, TFG, TFPT, TFRC, TGFBR1, THAP2, THAP3, THBS3, THEM4, THG1L, THRAP3, THYN1, TICRR, TIFA, TIGAR, TIMM17B, TIMM23B, TIMM9, TIMP1, TIPARP, TKT, TLE2, TM2D3, TM7SF3, TMA7, TMBIM1, TMC6, TMC8, TMED3, TMED4, TMED9, TMEM101, TMEM106C, TMEM120A, TMEM121B, TMEM138, TMEM14C, TMEM154, TMEM177, TMEM185B, TMEM219, TMEM242, TMEM245, TMEM263, TMEM267, TMEM38B, TMEM39A, TMEM59, TMEM60, TMEM63A, TMEM63C, TMEM79, TMEM81, TMEM9, TMEM91, TMLHE, TMOD3, TMPRSS9, TMSB10, TNF, TNFAIP1, TNFAIP3, TNFRSF10D, TNFRSF12A, TNFRSF13C, TNIK, TNKS, TNN, TNNT1, TNRC18, TOB2, TOE1, TOLLIP, TOMM7, TONSL, TOP1MT, TP53, TP53BP2, TP53INP2, TPCN1, TPCN2, TPP1, TPRG1L, TPT1, TRAF1, TRAF3IP2, TRAF3IP3, TRAF4, TRAF5, TRAF6, TRAIP, TRAK2, TRAPPC1, TRAPPC5, TRAPPC6A, TRIB3, TRIM23, TRIM26, TRIM32, TRIM37, TRIM4, TRIM41, TRIM66, TRIM69, TRIM71, TRIP11, TRMT10C, TRMT112, TRMT1L, TRMT6, TROAP, TRPM4, TRPV6, TSC22D1, TSC22D2, TSC22D3, TSEN2, TSKU, TSPAN14, TSPAN32, TSPAN33, TSPOAP1, TTC14, TTC27, TTC31, TTC34, TTC7A, TTC9C, TTF2, TTN, TUB, TUBD1, TUBGCP5, TUBGCP6, TUG1, TUT1, TWNK, TXN, TXN2, TXNDC12, TXNDC15, TXNIP, TXNL1, TXNL4B, TYRO3, TYW1, TYW3, U2AF1, U2SURP, UBA52, UBAC2, UBAP1L, UBE2G2, UBE2H, UBE2L6, UBE2R2, UBE2W, UBE4B, UBFD1, UBIAD1, UBL3, UBL5, UBL7, UBQLN2, UBR2, UBR3, UBXN1, UBXN11, UBXN2B, UCKL1, UFC1, UFSP1, UFSP2, UIMC1, ULK3, UNC5C, UPF1, UPF3B, UQCC2, UQCR10, UQCRB, UQCRC1, UQCRC2, UQCRH, URB2, URGCP, USF2, USO1, USP28, USP31, USP36, USP4, USP40, USP51, USP8, UST, UTP15, UTP23, UTP3, UVSSA, UXT, VAMP1, VAMP2, VAMP4, VAMP8, VAT1, VAV3, VCPIP1, VCPKMT, VDAC2, VEGFA, VENTX, VIM, VIPAS39, VKORC1, VPS35, VPS35L, VPS37A, VPS41, VRK3, VTI1B, VWCE, WAC, WARS2, WASF2, WASHC3, WBP1L, WDR47, WDR48, WDR6, WDR62, WDR73, WDR83OS, WDR90, WDR97, WDTC1, WHAMM, WIPF1, WIZ, WRNIP1, WSB1, XPO7, XPOT, XRCC1, XRCC2, XRN2, YBX1, YEATS2, YIF1B, YIPF1, YIPF2, YIPF3, YPEL2, YPEL5, YWHAE, ZBED8, ZBTB18, ZBTB24, ZBTB34, ZBTB40, ZBTB41, ZBTB5, ZC3H12B, ZC3H12D, ZC3H15, ZC3H4, ZC3H6, ZC3H7A, ZCCHC3, ZCCHC7, ZDHHC9, ZER1, ZFAND3, ZFP1, ZFYVE1, ZFYVE19, ZFYVE21, ZKSCAN4, ZMIZ2, ZMYM2, ZMYM4, ZNF124, ZNF133, ZNF134, ZNF143, ZNF154, ZNF169, ZNF17, ZNF182, ZNF184, ZNF197, ZNF2, ZNF202, ZNF224, ZNF26, ZNF266, ZNF268, ZNF276, ZNF277, ZNF282, ZNF316, ZNF319, ZNF324, ZNF331, ZNF335, ZNF343, ZNF35, ZNF416, ZNF420, ZNF436, ZNF443, ZNF449, ZNF469, ZNF524, ZNF548, ZNF549, ZNF550, ZNF551, ZNF552, ZNF558, ZNF559, ZNF581, ZNF583, ZNF587, ZNF587B, ZNF596, ZNF609, ZNF616, ZNF644, ZNF649, ZNF652, ZNF654, ZNF655, ZNF671, ZNF672, ZNF70, ZNF74, ZNF749, ZNF75A, ZNF76, ZNF764, ZNF766, ZNF773, ZNF776, ZNF780A, ZNF780B, ZNF783, ZNF784, ZNF786, ZNF789, ZNF830, ZNF92, ZNG1A, ZNG1C, ZNHIT6, ZRANB1, ZSCAN25, ZSCAN31, ZSCAN5A, ZSWIM3, ZYG11A, ZYG11B, ZZZ3
